Paper: PMC13586697 (part 2 of 2)
Gene lists read by software from the paper's tables and supplementary files (Rummagene). Names were converted to human gene symbols, whatever the organism studied; row order is not kept.

Column: CPR-9999-e70280-s001.xlsx-Data_S11_DEG-Unnamed_1
Genes (1326): LGR6, CD80, CASZ1, LAYN, ENDOD1, RIMS2, GFRA1, IGF2BP1, PITPNC1, HAND2, RNF125, NOVA1, MEST, COL17A1, LIMA1, CDKN1C, SPTB, ARHGEF26, RHEBL1, KCNE4, RUNDC3B, PIK3R3, NES, APLF, FAM78B, UNC5A, CDH2, RND2, SHISA7, FCHO1, ANKIB1, PDZD7, PITX1, PAX7, MMRN2, PDGFRA, MCC, PROCR, GPR149, HCLS1, GAP43, TMEM267, PADI3, NLRC5, SEMA6A, IDO2, BAMBI, OTX1, RAET1E, OPHN1, BCL6, PDE10A, KRT16, EPHA7, MBNL3, MMP11, RPSA, NRG1, CD2, PSCA, DMRT3, EXOC6, SYNDIG1, LRRC8E, RFLNA, SOX2, KIF19, JUNB, TBX1, TMEM45A, DCAF12L2, PMP22, TMEM140, FADS6, NEGR1, CHST15, LSP1, ALPL, CCL7, WDR5B, RGS5, AK8, IRGM, FLVCR2, AMZ1, FGD2, CHAC1, DNAH1, SLC5A6, SETBP1, DNASE1L3, NXT2, TTC39C, DUSP14, SRD5A1, FOXO4, S100A7A, RBM20, CPT1A, TSHZ1, TNRC18, ETS1, IGFBP7, SLC25A45, TMEM88, TBX3, SLCO2A1, HR, ADAMTSL4, TMEM98, AQP5, CD37, SDK2, SMIM14, KCNG3, RAP1GAP2, SLIT2, VWA2, RTN4RL1, ZFHX4, NCAM1, COLEC12, SPTBN2, MAFF, FJX1, PLCL1, PTPRJ, FRMD4A, RASGRP4, SH3YL1, CCND2, MID1, NEXN, MYCN, RASAL1, UBE2QL1, FZD2, SLC47A1, ADCY9, LRRC73, TTLL11, FOSB, SLC7A1, SV2A, HTR2A, NANOS1, GAL3ST1, XKR5, CHRNA7, TOX2, SEZ6L, DSC2, BCL3, DDX60, AKAP13, TCHH, SCN3B, SLC20A1, GRIN1, DLK2, PRTG, RGMA, ANTXR2, EVC, ALDH1L1, PNPO, CBLN2, PHYHIPL, EXD1, PPP2R2C, CSRP1, LIN28A, KCTD17, GPR20, TMEM200A, NCF2, PKP3, GDF6, ERAP1, RTKN2, CLDN23, PPP1R15A, LIPH, CDH13, RAB32, CDH6, SMPDL3A, LRCH2, CCND1, HAAO, B3GNT9, TIPARP, ZIC3, PAK3, SPSB4, PXYLP1, CCNJL, LMTK1, BIRC7, LENG9, KCNQ4, THBD, FHL1, HVCN1, ST3GAL1, AGO4, ANTXR1, APOBEC1, LIPG, TUBA1A, ABHD6, TAPBP, NOS3, TGFB3, FOXG1, TLL1, TMEM79, MPST, LRRK2, ITGA8, NHS, GRIA3, TBX20, TWIST1, RNF26, TENM3, CPM, NRIP3, PRUNE2, ANXA6, NOL4L, DAB1, VCL, RFTN2, RTL8B, RBMXL2, FST, ITGA1, SLC38A4, SERPINB2, CASP8, CDH11, PLBD1, SCUBE2, VAMP8, PTRH1, CHST2, PRRX1, PCBD1, FCGR2B, SCT, DCLK1, BTBD17, ATP1A2, TNC, DVL3, SCUBE3, SYNJ1, SLC6A3, MICAL2, RAB3B, FRMD6, CD6, C1QC, LRRC4, RHOB, ANO1, SPATS2L, TLE2, SH3RF3, PPM1L, TRAF1, RYR3, APBA2, PID1, MAP6, GMPR, DNAH11, IL17RB, BMPR1B, FLT3, LTBP2, NUDT11, QSOX1, SYTL2, XAF1, MMP10, RIPK3, UROC1, FGD5, GLIPR1, BGN, NT5E, SLC10A3, N4BP2L1, BCAS1, SEMA5B, HES1, CHST5, FOXF2, ACP5, SCARA3, BIRC3, HMGCLL1, ZDHHC14, IL7, BTBD19, SOX4, HACD4, FBLN5, CAPZA1, C1QL4, TCIM, ALDH1A2, HOMER3, ZFYVE9, HOXB6, FGD3, ICAM1, HMGN3, SPARCL1, SHB, SEMA3G, KIF1A, CITED1, SLC34A2, CAV1, ST6GALNAC3, SLC16A12, IKBKE, MYBPC2, GXYLT2, THSD7A, GPAT3, DDAH1, USP18, BARX1, ABHD5, KIF21B, PEG10, NECTIN1, PAPPA, FOXS1, PAX6, ABTB2, MFHAS1, ARPIN, SMOX, HPGD, TMSB4X, KLHL36, ANKRD2, DMRTC1B, EHD2, KCNS1, HBEGF, TNS4, GCNT4, CSTB, HS3ST4, FOLR1, RASEF, SLITRK4, JAG1, LDLRAD4, PDGFC, CD24, SLC22A23, TIMP3, LAMA2, DLL4, PKDCC, TNFAIP3, P4HA3, MYO5B, SORBS1, WNT9A, CHST11, HEXA, SRGAP1, MAP1B, PBK, CTSC, ACTA1, NPL, TM4SF1, CCDC13, NDRG2, DNAJB11, EPAS1, WNT10A, COL3A1, IFT81, SGMS2, HSPA1A, SNX1, GJB2, COL24A1, TMEM150A, CSTF2T, EXOC3L4, ESAM, CACNA1S, TRIB3, DUSP8, AFF3, PAWR, CDKN1A, GLRB, SLC6A8, ST3GAL5, CD200, MYOF, CSGALNACT1, IFIH1, MTMR11, SKAP2, TMEM47, BTC, CD44, LGALS8, CD52, MASP1, PARP8, PHLDB2, BMPER, DUSP10, SPSB1, NNAT, SLC30A10, MKKS, GBP3, CCK, C3AR1, CTSO, TACC2, AKAP8L, CD38, DDX3Y, BMP8A, LINGO3, ADAM12, GNG11, GREM2, PCLAF, KCNAB1, HDAC7, GPRASP1, ACTG2, PDK1, FGF7, PHF21B, SULF1, HMX1, CDH5, BMP2, DHRS9, KLF4, OLR1, BCAT1, ARHGEF37, H1-0, OAF, ICA1, NRP2, SEC14L4, ATF3, ITIH5, C1GALT1, ACSBG1, CERS1, CAPN6, ATXN1, MAL, ATP1B1, RHOV, FOXJ1, CACNA1C, HOXC4, PROB1, SAPCD1, PRNP, CTSS, EGLN3, ATP11A, RNF150, MAPK12, RPRM, SPN, BSN, ADRA2A, ITGA2, RGS16, CALCA, MUC13, CACNA1A, LBH, WNT2, DOCK3, CPED1, SLC7A11, JAM2, EMP1, EXOSC9, MMP3, EGR2, ADAMTS15, TEX15, RHBDL3, TSPAN6, CWH43, TIMP1, ITGB4, CNN1, AKAP5, GPRASP2, APOC1, PIK3R6, NPTX2, FOSL2, CLIC5, MYH7B, SYT15, BNC2, RNF17, PLS3, TFR2, COL12A1, HEPH, ROBO1, SIX3, SLCO4A1, CCDC8, SLC1A1, CREB3L1, CRYBG3, VGLL3, KRT14, RHOJ, CDH23, MYLK2, COQ8A, NEIL3, PRSS50, CRIM1, CX3CL1, HCN2, MAN1C1, CDC42EP2, ATG4A, FBXO21, VNN1, PRRG4, TBX2, GPR176, ARHGAP45, IGSF10, TRIM5, FOXQ1, MDGA1, EPHX1, DUSP4, TANC2, TRPV3, KHDRBS3, PPARG, RILP, EPHA3, AXIN2, KLF15, IGFBP3, PTPRD, MMP9, SYNE4, LXN, ITGB2, FAM111A, SOX13, EVC2, GBA2, PAQR7, PRICKLE1, GFRA4, TENM4, IFI27, MDFIC, NEFH, POSTN, DLGAP1, ATOH8, TMEM35A, PGM5, SDR39U1, SGCD, LRRC15, USH1C, PDE4C, ACTA2, SHISA4, MAPK8IP2, SORL1, RUFY4, PRR5L, SLC6A14, DCDC2, GALNT13, VCAN, SIM2, EFHD1, USP44, ARSI, L3MBTL3, CNNM2, ENG, AKAP9, ANO3, FBN1, KCNT1, SLC15A2, SOX3, CAV2, SCN8A, ARHGEF6, TCFL5, FBXO2, MSI1, KLF2, WDR45, DGLUCY, EBF1, MMP14, IL11, ZKSCAN7, FAAH, FAM20C, BCL11B, TRAIP, SLC39A14, PAK6, CCL2, LRRC8C, ABCA1, DDIT4L, IGDCC3, IRAK3, PLXNA4, PAQR8, FLT1, SLC16A4, ARMCX2, TRPV4, PTPRT, NGF, NELL2, SERPINF1, SNX7, PRKG2, CTHRC1, VOPP1, MTSS1, CLTB, LAMA4, LRIG1, CROT, TFPI, MMP12, PRKD1, C2CD4C, PRSS22, TTC5, STAT2, NBL1, BDNF, OSBPL6, LIMS2, SEMA3C, SLC22A3, TUBB3, SERPINE2, CSF1R, RGS2, RUNX2, C1QL2, VGLL1, TRPV2, LOXL1, TCEA3, LYNX1, RPL26, MBNL1, CEP170B, LOX, PHF8, PLAGL1, EVPL, FLRT3, SCARA5, DTX3L, TMEM176B, HTR1D, INPP5D, KIF27, GAS7, ISG20, CAMKV, PREX2, ADCY2, RASGEF1B, FUNDC2, ATG9B, GPR137B, ESPN, FXYD2, EDIL3, SOX9, SGK2, TSPAN7, ITGB3, CRIP2, CEND1, PPP1R14C, SOX10, TRIM16, ANKRD1, LIN52, COL8A1, ELK3, STAR, SEMA3A, ELOVL4, CMPK2, CUL9, OSGEP, PTGS2, NECTIN4, KCNS3, MECOM, UROS, EFEMP1, MFSD2A, RASD2, MYO7B, GBP2, NCAN, SEMA6D, AIM2, IFITM3, TGFB2, ACSL6, ARHGAP24, SLC13A4, INSM1, GOLIM4, C1QA, SLC17A7, ITPKB, EFNB1, OTOG, TTPA, NIPAL4, NRROS, GADD45G, MAPK11, FXYD6, TPM1, IL17RE, PRKCD, ZFPM2, EPN3, STMN2, TYRO3, LRRC8D, LIFR, CAST, CD68, PMEPA1, FGFR1, ZEB2, SLC23A2, NIPAL1, STAT1, B3GNT7, CD93, CACNA2D2, TRIM29, MID2, KIF26B, SLC5A5, PCSK1N, FBLN2, AEBP1, PLEKHA6, GATA6, CD34, IL10RA, LHFPL4, CD177, CEACAM1, AGBL2, SAMD12, SBSN, NRP1, ELMOD1, ALDOC, JPH2, SDC2, TOR3A, VIM, PERM1, PLXND1, COL1A2, EPB41L4A, ABR, PKIA, ANXA1, PAPSS2, ENDOU, ELMO1, SERTAD4, MAGEE1, GPRIN2, VSTM2B, WDR31, HOXA7, SNX33, DPYSL3, RTL8A, PADI4, HSPB8, SLC39A4, MSH5, LOXL3, PEAR1, XKR4, DES, RND3, SLITRK6, PRSS23, DNMT3L, KLHDC8A, GPC6, ADGRF5, MYRF, TMC4, PAQR9, CDH4, AQP11, RSAD2, ZNF260, SORCS2, SKIDA1, COL20A1, NACAD, ATRNL1, PANX2, SHISA8, PLXNA2, APBB1IP, IFIT2, RIMKLB, TBX4, PARP9, WDR1, CDK18, FOXL2, GRM4, TIMP2, HAPLN4, SSPN, ST6GALNAC2, CPNE9, CLCNKA, KCNN2, GSDMD, DOCK8, NTN4, GRHL1, DKK2, CREB3, MEI4, PLCXD2, CRYAB, ZFYVE28, NKX2-5, LURAP1L, PTGS1, RASGRF1, FAM43B, LDOC1, DDX25, IL2RB, CTSB, PXDC1, NRGN, KCNJ15, LTBP1, KL, PCDH19, NR3C1, GLI3, GULP1, GPR75, MSI2, CAVIN2, TRPM6, LACTB, RTP4, CRLF1, PRRX2, ADAMTS6, GJA1, SLIT1, THY1, CCDC89, ANGPTL4, RASD1, KCND3, HDX, LGALSL, SMOC2, IL1RAP, COL7A1, PLD4, RGS9BP, SLC7A3, CASK, GCM1, COL4A5, PPP1R16B, SARM1, HOXC8, CYP1B1, TGM2, FILIP1L, CDK6, VASH1, NUP62CL, SYNPO2L, STAC2, RPS6KL1, PGBD5, LINGO2, NARF, SLITRK5, NODAL, MYLK, SOX11, GPR35, DMKN, WNT3, COL5A2, SPSB2, NFATC4, RNASE4, C1QTNF4, SIRPA, SPP1, MAST4, SNAP91, LGMN, CMKLR1, CLEC11A, COL22A1, DAPK2, DKK1, RGL3, MAML3, APOE, PLA2R1, KLHL40, KCNK13, VTCN1, AXL, PHACTR2, MTHFR, TNFRSF11B, MPEG1, MYL4, SMARCA2, DHRS3, AUH, MYH11, NME2, SLC28A3, TMEM266, DCAF12L1, ZBTB32, PLAU, TGFB1, ANXA8, PTCH2, GNAI1, NPNT, DCHS1, RBMS3, ADA, PTGES, GRIK3, SFN, FOSL1, SGPP1, SYNPO, ATP6V0E2, NPTX1, AIF1L, COL11A1, NUBP2, COL2A1, ANKS1B, NR1I4, IRF9, KDM5C, FOXD1, KCNH1, THBS2, MFAP4, UTY, PLCD1, CKB, GALM, ISLR2, FKBP10, PHLDA2, ATP1B2, GABRB3, PRDM1, CPE, KDR, IL33R, SH2D4B, CAVIN3, CRABP1, SNRPN, SCUBE1, BAHD1, ITGBL1, TNFRSF1A, IRF7, PARM1, BTBD2, CD248, FLRT2, COL1A1, COBLL1, IRX5, TRIM7, EREG, RDH10, RNASE1, MGST1, AS3MT, ALCAM, HIC1, VCAM1, CHN2, CLDN9, CDH22, HAVCR2, MTUS1, SLC4A2, GNAO1, MEGF10, LPAR6, CNNM1, PLVAP, WNT11, SGK3, EGFR, RPF2, MYD88, PCDH7, FGFR4, MORN2, SLC44A3, DGKI, RFLNB, EMP2, CHDH, LGALS3BP, FN1, TRIM54, ARC, PLXDC2, FFAR4, GLCCI1, THBS1, FZD5, ZNF445, WNT5A, PRR13, WNT7A, HOXB7, SHOX2, LGALS3, NAP1L3, SESN2, PHF19, SELENBP1, SNAI2, OTOA, FGF10, INHBB, SVEP1, BPIFB4, PDGFB, GGT7, PARP10, ZC3H12D, JUN, SRXN1, DDR2, FBXO44, EGR3, CPLX2, ANKRD37, DHTKD1, ARL4D, NR1D2, ROBO4, NKAIN4, ACAP1, CALM1, LCMT2, DOK2, LAMA1, EPDR1, EMX1, BRINP1, ARHGAP32, TCF15, PYGL, AHCY, TTC38, PSMB8, ALAD, AREG, HOXB9, RGS11, GAB2, SYT13, USP25, SASH3, WLS, ZFP69, CARMIL2, SAMD5, MACROD2, ARRB1, CHD5, PITX2, GDPD5, DERL3, FMNL2, MACC1, INHBA, ANGPTL2, HOXB8, MAS1, EPHA10, SEMA3E, PTPRE, ITPKA, RGS4, COL15A1, ONECUT3, JPT1, CYB5R3, CSPG4, HOXC6, EML6, SHPK, SLC8A2, HMOX1, PLCH2, MLXIPL, ACP7, CXCL12, SFRP5, USP29, IVL, TLE3, GREM1, MAP3K9, ID1, SIX1, GATA4, GBGT1, AMOT, PARP3, ARMCX3, SLIT3, CXCL16, SERPINE1, MTMR4, SGK1, CTNNA2, CSMD2, PABPC1L, SLC4A11, LDHB, GTF2E1, ECM1, SLC29A1, TMPRSS2, SYT11, HAS2, TLX1, RASL11B, PTPRZ1, BCL2L14, SH3KBP1, GOLGA7B, MPP2, ZSWIM5, GPC4, SH3PXD2A, ADAMTS1, EFNA5, COCH, SRGN, SUSD5, TOR1AIP1, PRR11, RRAGD, MAP3K15, ADAM11, GSX1, SETX, RAB27A, C1RL, RIMS3, SLC2A12, FAM131B, ADM, UPRT, HYAL1, AP1S2, NTNG2, METAP1D, PDE9A, ADCY7, GALNT17, AFAP1, KLK8, PNMA2, SLC7A2, SLC19A3, SRCIN1, ETV1, CABP1, TSKU, NRIP1, TFPI2, HS3ST1, ADRA2B, SLC6A9, DCN, KLHL29, HSPB1, SHANK3, CBR3, CFAP74, F2R, GHR, UCHL1, GLIS1, CCBE1, SPHK1, CYP11A1, IRAK2, HTR1B, CUX2, APP, PKD1L2, ACY3, EOMES, MME, SLC41A2, XYLT1, ADAMTS12, ARHGDIB, COL6A3, TGM1, PLA2G4D, ITGA4, PDE7B, POU2F3, DMD, P2RY6, LCT, TNS1, MLKL, PLA2G4A, WNT4, COL27A1, MYH6, HDC, MYL9, ADCYAP1R1, KRT8, OTUD7A, IL6, ADRA1D, SAMD14, ARMCX1, HTATIP2, PLAC1, PCDHGA11, STRA6, NRK, PARP12, CHST7, ISG15, KCP, SLC40A1, ICAM5, HS6ST2, ELF1, WDR72, GNG12, MRAS, ETFBKMT, GSTO1, MGAT4A, S1PR3, EIF2AK2

Column: CPR-9999-e70280-s008.xlsx-Data_S12_Up-regulated_DEG-Unnamed_1
Genes (420): PHF8, STAT2, HSPB1, PIK3R3, SLC40A1, FXYD6, XYLT1, PDGFB, NODAL, ABHD6, SYNPO2L, MTSS1, IDO2, MRAS, DKK1, PMP22, NT5E, KCNJ15, GLCCI1, LGALSL, ZKSCAN7, ALAD, SNX1, HOMER3, MFHAS1, TMPRSS2, RASD1, L3MBTL3, SLC34A2, RASAL1, RASL11B, FZD5, SHISA4, PITX2, CRYAB, SLC41A2, SMARCA2, AGBL2, TMEM79, ELMO1, MTHFR, GRIK3, LIPH, DAB1, SLC22A23, AXIN2, VGLL3, ADCY9, HBEGF, MYOF, ZDHHC14, CMPK2, CD24, PTRH1, MUC13, LIMS2, HMGCLL1, CSTB, CAST, ADCY2, WLS, IKBKE, PMEPA1, CITED1, PARM1, ARHGAP32, BCL3, SOX13, LENG9, ALDH1A2, DUSP10, GPR20, DDX3Y, FGD3, WNT3, PLBD1, RBMXL2, FHL1, TSHZ1, GCM1, MBNL3, ACP5, RILP, ANKS1B, GLI3, SYNJ1, HMGN3, SNRPN, CCDC89, TAPBP, UROS, SPSB2, SNX7, MTUS1, EIF2AK2, CHN2, NME2, GSDMD, NACAD, PPP1R14C, SPATS2L, AMOT, MAP6, CREB3, DMRTC1B, ADRA2B, TRPM6, GPR137B, TTC38, DCDC2, RASGEF1B, SLC10A3, USP29, UROC1, CDK18, SLC15A2, AKAP5, DSC2, GAB2, MYO7B, BIRC7, TBX4, LACTB, RFLNA, PKDCC, MYLK, ROBO1, SLC6A14, NRP2, ARHGEF6, IL10RA, HS3ST4, VTCN1, TNS4, BCL6, PEG10, PRKCD, ATG4A, SLC5A5, ANKIB1, OLR1, ISG15, PHLDB2, PRTG, TUBA1A, LDOC1, SLC39A4, TMEM140, RSAD2, EFHD1, SLC38A4, PRR5L, CSF1R, SKAP2, NUP62CL, BTBD19, CXCL16, SNX33, TUBB3, TOR3A, SARM1, TBX2, IL17RB, PLA2R1, DERL3, APLF, SCUBE3, ITGB4, PRICKLE1, TBX3, STAT1, SH3YL1, SLC4A2, EPN3, LIMA1, BMP8A, CKB, GBP2, PID1, PARP10, CCDC13, MTMR4, FOLR1, MACC1, SESN2, ACP7, MACROD2, SLC7A11, PRR13, DNASE1L3, PLAGL1, SYNPO, LRRC73, NUBP2, SLC7A1, IFI27, ENDOD1, MMP11, RAB32, MGAT4A, USP25, TNS1, ADCY7, MYD88, CD68, MYCN, LIFR, NIPAL4, TPM1, PAQR7, DUSP14, SCUBE2, RUFY4, FLVCR2, IGFBP3, PKP3, COLEC12, GBP3, SLC23A2, XAF1, FOSL2, SYT13, TRIB3, SLC7A3, RUNDC3B, SLC13A4, DNAJB11, ISG20, EVPL, NBL1, FLT3, ZFYVE28, ST3GAL5, VAMP8, TANC2, SLC28A3, RFLNB, SLC2A12, EFNA5, WDR1, MYL4, ATP11A, GADD45G, PLEKHA6, ABCA1, KCNH1, WNT10A, POU2F3, SLC16A12, C1QL2, TGM2, WDR5B, USP18, CMKLR1, SHPK, SLC19A3, SHB, OTOA, RND2, LSP1, EGFR, KCND3, ATP6V0E2, LIPG, SAMD12, HTR1D, AMZ1, CSRP1, HMOX1, ELF1, NRIP1, ELMOD1, TOR1AIP1, SLC22A3, RTP4, ISLR2, MYO5B, TMC4, TACC2, SLCO4A1, EXOSC9, BSN, VGLL1, TRPV2, ARSI, F2R, NPL, IL2RB, HPGD, CDKN1C, SLC25A45, BNC2, ADRA1D, DVL3, APP, CEND1, RGMA, PHYHIPL, CUL9, PLAC1, ARHGEF37, NRIP3, SLC5A6, SORBS1, FMNL2, SLC1A1, CLDN9, RHBDL3, ADAMTS15, MMP14, SGK2, UTY, DMKN, GALM, LGALS3, CALM1, NRK, IFIH1, PSCA, SCN3B, BAHD1, ITPKB, TGFB2, RND3, DDX60, ETS1, PLA2G4D, CHST5, EFNB1, LGALS8, ABHD5, TCHH, PPARG, NPNT, EPAS1, FOXO4, PAPSS2, SERPINE2, KRT8, MID2, GRHL1, TMEM88, MAP3K9, PTPRJ, SLCO2A1, SNAP91, GNG12, MYBPC2, HYAL1, CLTB, GPR35, WNT9A, PARP3, GLRB, STRA6, TLE3, NKAIN4, SLC6A8, NTN4, ADAMTSL4, CTSB, MME, SLC7A2, GLIS1, WNT4, HCN2, MAL, LRRC8D, LPAR6, CX3CL1, VNN1, EPB41L4A, HDC, ICAM1, HSPB8, FGFR1, TEX15, SETBP1, FAM20C, PDGFC, LXN, SH3PXD2A, HTATIP2, DLK2, CPT1A, CDKN1A, CEP170B, SGMS2, LGALS3BP, IRF9, HCLS1, ATP1B1, CYB5R3, SCT, RDH10, TMEM150A, NR3C1, CLDN23, RRAGD, CHST15, NHS, GPAT3, SDR39U1, DUSP8, PRDM1, ANKRD2, GPC4, CHDH, BIRC3, TGM1, TNRC18, NAP1L3, EXOC3L4, FRMD6, GJB2, IRAK3, PLXNA2, CLIC5, RGS9BP, IRF7

Column: CPR-9999-e70280-s011.xlsx-Data_S13_Down-regulated_DEG-Unnamed_1
Genes (259): IGDCC3, TRAIP, DNAH1, ID1, HAAO, COL17A1, CACNA1S, KIF21B, NES, SH2D4B, ST6GALNAC3, MAPK8IP2, CD37, TTC5, SCARA5, GBGT1, MMRN2, PAX7, KLF2, MSI2, SYT15, BTBD17, AS3MT, PIK3R6, RGL3, TOX2, GRIN1, GPRASP2, DHTKD1, CD38, OTOG, C1QTNF4, PBK, SEMA3G, CASZ1, ARRB1, SKIDA1, ZSWIM5, NR1D2, EXOC6, AQP11, STAC2, PHF19, RNF17, GMPR, NRROS, TFR2, INPP5D, NDRG2, GPRIN2, LIN28A, AIF1L, MPST, AGO4, SLC6A9, GATA6, TRIM5, ALDH1L1, RASGRP4, CD2, SIRPA, BPIFB4, KCP, METAP1D, PCBD1, FCHO1, EMX1, FGD2, FBXO44, LCT, ENDOU, ELK3, ROBO4, SCARA3, TCF15, RAET1E, ONECUT3, MPP2, PYGL, CALCA, NKX2-5, KL, XKR5, NCAN, ARPIN, OSGEP, PLCH2, PRR11, PDZD7, WDR72, RIPK3, MYH7B, ITGA1, MLXIPL, FAM111A, SOX10, CPNE9, BARX1, SV2A, ATP1A2, USH1C, ATRNL1, CDH23, ALDOC, PLVAP, HAPLN4, TTLL11, CUX2, FGD5, GGT7, CSMD2, ACY3, GOLGA7B, UNC5A, CD52, SLC6A3, EMP2, COQ8A, SPTB, KDR, ACAP1, IFT81, AKAP8L, C2CD4C, DGLUCY, PDE9A, SAPCD1, PLD4, DMRT3, BCAS1, TRPV4, TYRO3, MAPK11, CNNM2, PDK1, ITIH5, LINGO3, N4BP2L1, RNASE1, SLC47A1, NEIL3, NCF2, PCSK1N, SIX3, DES, SGK3, PADI3, RAB27A, TLE2, NRGN, TMEM266, CD93, VWA2, LMTK1, CLCNKA, AIM2, MSI1, HMX1, TLX1, TNFRSF1A, KLF15, SLC8A2, PANX2, MLKL, ZBTB32, TBX1, HDAC7, SEC14L4, COL2A1, USP44, KCNQ4, DLL4, CERS1, NECTIN1, EPHA10, SAMD14, ZFP69, SLC17A7, AK8, ABR, PDE4C, KCTD17, CHD5, PCLAF, TRIM29, MAPK12, SLC30A10, SLC44A3, SRCIN1, SORL1, GATA4, PXYLP1, SELENBP1, ST6GALNAC2, RHEBL1, KLHL36, SOX2, MSH5, SFRP5, ADAM11, C1QL4, MTMR11, CDH4, SHANK3, APOC1, FAAH, BCL2L14, RYR3, PGBD5, VASH1, PITX1, MAFF, RIMS3, PRSS22, RGS5, SGPP1, VSTM2B, H1-0, SUSD5, INSM1, RTKN2, OTX1, RGS11, TRAF1, MYH6, LHFPL4, SIM2, SCN8A, C1RL, CAMKV, CACNA2D2, BCL11B, DGKI, CCNJL, NOS3, GFRA4, SASH3, MYRF, NOL4L, KIF19, TTPA, ARL4D, APOE, SRGN, TRIM54, RHOV, PTPRE, SPTBN2, COL22A1, RPL26, TMEM98, ANKRD37, PTCH2, LIN52, PABPC1L, FBXO2, PAX6, GDF6, KLK8
